Gene lists read by software from the paper's tables and supplementary files (Rummagene). Names were converted to human gene symbols, whatever the organism studied; row order is not kept.

Genes (1253): AARS1, AARS2, AATF, ABCB7, ABCE1, ABCF2, ABHD3, ABT1, ACIN1, ACO2, ACOT7, ACSL4, ACTB, ACTL6A, ACTR2, ACTR6, ADAT3, ADSL, ADSS2, AFG2A, AFG2B, AGPAT2, AHCY, AIRIM, AKIRIN2, ALAD, ALG1, ALG14, ALG2, ALYREF, AMD1, ANAPC1, ANAPC10, ANAPC11, ANAPC2, ANAPC4, ANAPC5, ANKFY1, ANKIB1, ANKLE2, AP1B1, AP1G1, AP2A1, AP2M1, AP2S1, AQR, ARFRP1, ARGLU1, ARID1A, ARID2, ARIH1, ARL2, ARMC7, ARPC4, ATP13A1, ATP1B3, ATP2A2, ATP5F1A, ATP5F1B, ATP5F1D, ATP5MF-PTCD1, ATP5MG, ATP5PB, ATP5PD, ATP6AP1, ATP6V0B, ATP6V0C, ATP6V0D1, ATP6V0E1, ATP6V1A, ATP6V1B2, ATP6V1E1, ATP6V1G1, ATR, ATXN10, AURKB, BANF1, BAP1, BCL2, BCS1L, BDP1, BECN1, BIRC5, BLTP2, BMS1, BNIP1, BPTF, BRD2, BRD4, BRF1, BRF2, BRIX1, BRMS1, BUB1, BUB1B, BUB3, BUD23, BUD31, BYSL, C10orf88, C17orf58, C18orf21, C2CD2L, CAB39, CACTIN, CAD, CAP1, CAPZB, CBFB, CCDC22, CCDC32, CCNA2, CCND3, CCNF, CCNH, CCT2, CCT3, CCT4, CCT5, CCT6A, CCT8, CDC123, CDC16, CDC20, CDC23, CDC26, CDC27, CDC45, CDC5L, CDC6, CDC7, CDC73, CDCA2, CDCA3, CDIN1, CDIPT, CDK1, CDK6, CDK7, CDK9, CDS2, CDT1, CEBPA, CENATAC, CENPA, CENPC, CENPK, CENPM, CENPN, CENPW, CEPT1, CERS2, CFAP298, CFL1, CFLAR, CHAF1A, CHEK1, CHMP2A, CHMP3, CHMP7, CHTOP, CIAO1, CIAO2B, CINP, CKAP5, CLNS1A, CLP1, CLSPN, CLTA, CLTC, CMPK1, CMTR1, CMTR2, CNEP1R1, CNOT11, CNOT3, COA3, COA5, COA6, COASY, COG1, COG3, COG4, COG8, COMMD3, COPA, COPB1, COPB2, COPE, COPS2, COPS5, COPS6, COPS8, COPZ1, COQ2, COQ3, COQ4, COX10, COX11, COX20, COX4I1, COX6B1, COX6C, COX7B, CPD, CPSF1, CPSF3, CPSF4, CPSF6, CRCP, CRLS1, CRNKL1, CSE1L, CSNK1A1, CSNK2B, CTCF, CTDNEP1, CTDP1, CTPS1, CTR9, CTU1, CTU2, CUL3, CWC25, CXXC1, CYB5B, CYCS, DAD1, DAP3, DARS1, DARS2, DBR1, DCTN3, DCTN4, DCTN5, DDI2, DDOST, DDX10, DDX18, DDX20, DDX21, DDX27, DDX3X, DDX42, DDX49, DDX5, DDX51, DDX54, DDX55, DDX56, DELE1, DENND4A, DET1, DEXI, DGCR8, DHDDS, DHODH, DHPS, DHX15, DHX16, DHX33, DHX37, DHX8, DHX9, DIMT1, DIS3, DKC1, DLD, DLST, DMAP1, DNAJC9, DNLZ, DNM2, DNMT1, DNTTIP2, DOHH, DOLK, DONSON, DPAGT1, DPH2, DPH3, DPH6, DPY30, DTL, DTYMK, DUT, DYNC1H1, DYNC1I2, DYNLL1, DYNLRB1, ECD, ECSIT, ECT2, EEF2, EEFSEC, EFTUD2, EGR2, EIF1, EIF1AX, EIF2B2, EIF2B3, EIF2B4, EIF2S1, EIF2S2, EIF3A, EIF3B, EIF3C, EIF3D, EIF3F, EIF3H, EIF3I, EIF3J, EIF3K, EIF4A1, EIF4A2, EIF4A3, EIF4E, EIF4G1, EIF4G2, EIF5, EIF5A, EIF6, ELAC2, ELL, ELOC, ELOF1, ELP1, ELP3, ELP4, ELP5, ELP6, EMC1, EMC2, EMC3, EMC7, ENO1, ENY2, EP400, EPRS1, ERCC1, ERCC2, ERCC3, ERCC4, ERH, ESPL1, EXOC2, EXOC5, EXOC8, EXOSC1, EXOSC2, EXOSC3, EXOSC4, EXOSC6, EXOSC8, EXOSC9, FANCD2, FANCI, FANCL, FARS2, FARSA, FARSB, FAU, FBXO7, FDX1, FDX2, FDXR, FIS1, FLII, FNTA, FNTB, FPGS, FTSJ3, GAK, GAPDH, GART, GATB, GATC, GCAT, GCLC, GDI2, GEMIN4, GEMIN5, GEMIN6, GEMIN7, GEMIN8, GET1, GET3, GET4, GFER, GFI1, GFUS, GGPS1, GINS1, GINS2, GINS3, GLB1L, GLMN, GLRX5, GMPPB, GMPS, GNAI2, GNB1L, GNL3, GPHRA, GPKOW, GPN2, GPN3, GPX4, GRPEL1, GRWD1, GSPT1, GTF2A1, GTF2A2, GTF2B, GTF2E1, GTF2E2, GTF2F2, GTF2H2C, GTF2H3, GTF3C1, GTF3C3, GTF3C4, GTF3C5, GTPBP4, GTPBP8, H1-4, H2AC12, H2AC16, H2AC17, H2AC18, H2AC6, H2BC11, H2BC15, H4C12, HARS1, HDAC3, HEATR1, HEMK2, HGS, HINFP, HIRA, HJURP, HMGCS1, HNRNPA2B1, HNRNPC, HNRNPD, HNRNPH1, HNRNPK, HNRNPL, HSD17B10, HSPA8, HSPA9, HSPD1, HSPE1, HUS1, HUWE1, HYPK, IARS1, IARS2, IBA57, IGBP1, IGF1R, ILF3, IMP3, IMP4, IMPDH2, ING3, INTS1, INTS11, INTS12, INTS3, INTS5, INTS6, INTS7, INTS8, INTS9, IQGAP1, IREB2, IRF2BP2, IRF8, IRS2, ISCA2, ISCU, ISG20L2, ITPK1, JMJD6, KANSL1, KANSL2, KANSL3, KAT8, KDSR, KIF11, KIF23, KIFBP, KIN, KMT2D, KPNB1, KRR1, KTI12, LAGE3, LAP3, LARS1, LAS1L, LCMT1, LDB1, LETM1, LIAS, LIN52, LIPT2, LMO2, LONP1, LRR1, LSM11, LSM12, LSM2, LSM4, LSM7, LTO1, LTV1, LUC7L3, LYL1, MAD2L2, MAK16, MAPKAP1, MARCHF5, MARS2, MASTL, MAT2A, MATR3, MAX, MBD2, MBNL1, MBTPS1, MCAT, MCM10, MCM2, MCM3, MCM3AP, MCM4, MCM5, MCM6, MCM7, MCMBP, MCRS1, MDN1, MED1, MED11, MED12, MED14, MED16, MED18, MED20, MED22, MED23, MED24, MED27, MED28, MED30, MED4, MED6, MED8, MED9, MEPCE, METAP1, METTL1, METTL14, METTL16, METTL3, MFN2, MIS12, MIS18BP1, MLST8, MLX, MMS22L, MNT, MOCS3, MORC2, MPHOSPH10, MRGBP, MRPL18, MRPL19, MRPL21, MRPL23, MRPL28, MRPL34, MRPL38, MRPL4, MRPL41, MRPL43, MRPL46, MRPL47, MRPL52, MRPL53, MRPL55, MRPL57, MRPS11, MRPS14, MRPS16, MRPS18C, MRPS2, MRPS21, MRPS22, MRPS23, MRPS25, MRPS26, MRPS30, MRPS34, MRPS35, MSL2, MSTO1, MTG2, MTHFD1, MTO1, MTRF1, MVD, MYB, MYBBP1A, MYC, MYH9, NAA20, NAA38, NAA50, NAMPT, NAPG, NARS1, NAT10, NCAPD2, NCAPG, NCAPG2, NCAPH, NCAPH2, NCBP2, NCOR2, NDC1, NDOR1, NDUFA11, NDUFA13, NDUFA2, NDUFAB1, NDUFB7, NDUFB9, NDUFS2, NELFA, NELFB, NELFCD, NFE2L3, NHP2, NIFK, NIP7, NISCH, NKAP, NKTR, NLE1, NMT1, NOB1, NOC2L, NOC4L, NOL10, NOL12, NOL6, NOM1, NOP16, NOP2, NOP56, NOP58, NOP9, NPAT, NPLOC4, NPM1, NR2C2AP, NRAS, NRBP1, NRDE2, NSA2, NSFL1C, NSL1, NSMCE1, NT5C3A, NUBP1, NUBP2, NUDT21, NUF2, NUP133, NUP155, NUP85, NUP88, NUP93, NUS1, NVL, NXF1, OIP5, OPA1, ORC5, ORC6, OSGEP, OTUD5, PABPC1, PAF1, PAFAH1B1, PAICS, PAK1IP1, PAM16, PARS2, PCBP1, PCID2, PCNA, PCYT1A, PDCD7, PDE4DIP, PDPK1, PEDS1, PES1, PEX1, PFAS, PFDN2, PFDN6, PFN1, PGAM1, PGK1, PGM3, PHAX, PHB2, PHF5A, PI4KB, PICALM, PIK3C2A, PISD, PITPNB, PKMYT1, PLK1, PLK4, PMF1, PMF1-BGLAP, PMVK, PNPT1, POLD1, POLD2, POLG, POLG2, POLR1A, POLR1B, POLR1C, POLR1F, POLR2A, POLR2B, POLR2C, POLR2E, POLR2F, POLR2G, POLR2H, POLR2I, POLR2L, POLR3A, POLR3B, POLR3C, POLR3E, POLR3H, POLR3K, POM121C, POP1, POP4, POP5, POP7, POT1, PPA2, PPAN, PPAT, PPCS, PPIL1, PPIL2, PPIL4, PPP1CB, PPP1R15B, PPP1R2, PPP1R7, PPP2CA, PPP2R2A, PPP2R3C, PPP4C, PPWD1, PQBP1, PRC1, PREB, PRELID1, PRELID3B, PREX1, PRIM1, PRKAA1, PRKAB1, PRMT1, PRMT5, PRPF18, PRPF19, PRPF31, PRPF38A, PRPF4, PRPF6, PRPF8, PRR13, PSMA1, PSMA2, PSMA3, PSMA5, PSMA6, PSMA7, PSMB1, PSMB2, PSMB3, PSMB4, PSMB6, PSMC1, PSMC2, PSMC4, PSMC6, PSMD1, PSMD11, PSMD12, PSMD2, PSMD3, PSMD4, PSMD6, PSMD8, PSMG2, PSMG3, PSMG4, PTCD3, PTPA, PTPMT1, PTPN23, PUF60, PWP1, PWP2, RAB10, RAB14, RAB5C, RAB6A, RABGGTB, RABL2A, RACGAP1, RACK1, RAD17, RAD21, RAD51, RAD51C, RAD51D, RAD9A, RAN, RANGAP1, RASA2, RBBP4, RBBP6, RBFA, RBM12, RBM22, RBM25, RBM27, RBM39, RBM48, RBM5, RBM8A, RBMX, RBSN, RCC1, RCE1, RCL1, RFC3, RFC4, RFC5, RFK, RFWD3, RHEB, RHOA, RIC8A, RINT1, RIOK1, RIOK2, RMP64, RNASEH2A, RNF168, RNF20, RNF4, RNMT, ROMO1, RPA1, RPA2, RPA3, RPAIN, RPAP1, RPE, RPF2, RPL10A, RPL11, RPL12, RPL13, RPL13A, RPL14, RPL15, RPL17, RPL18, RPL18A, RPL23, RPL26, RPL27, RPL27A, RPL28, RPL3, RPL30, RPL31, RPL36, RPL37A, RPL4, RPL5, RPL6, RPL8, RPLP0, RPLP1, RPLP2, RPP21, RPP25L, RPP38, RPS11, RPS12, RPS14, RPS15A, RPS16, RPS18, RPS19, RPS2, RPS20, RPS21, RPS23, RPS24, RPS29, RPS3, RPS4X, RPS5, RPS6, RPS6KA1, RPS7, RPS8, RPS9, RRM1, RRN3, RRP9, RRS1, RSL1D1, RTCB, RTF2, RTN4IP1, RUVBL1, RUVBL2, SACM1L, SAE1, SAFB, SAMM50, SAP18, SARNP, SART3, SBDS, SBNO1, SCAF1, SCAP, SCD, SCO1, SCO2, SDAD1, SDE2, SDHA, SDHB, SDHC, SEC13, SEC61A1, SEC63, SEH1L, SEPHS2, SETD1A, SETD1B, SETD2, SETDB1, SF1, SF3A1, SF3A2, SF3A3, SF3B1, SF3B2, SF3B3, SF3B4, SF3B5, SF3B6, SFPQ, SFSWAP, SH3GL1, SHOC2, SIRT7, SKIC8, SKP1, SLC20A1, SLC25A1, SLC35B1, SLC3A2, SLC5A3, SLC7A5, SLC7A6OS, SLU7, SMARCB1, SMARCD1, SMARCD2, SMC1A, SMC2, SMC4, SMC5, SMC6, SMG5, SMG6, SMU1, SNAPC1, SNAPC2, SNAPC3, SNF8, SNRNP25, SNRNP27, SNRNP70, SNRPA1, SNRPB, SNRPD1, SNRPD2, SNRPD3, SNRPF, SNU13, SNW1, SOD1, SOD2, SPC24, SPC25, SPCS3, SPI1, SPOUT1, SPRTN, SPTLC2, SPTSSA, SRBD1, SRCAP, SREBF2, SRF, SRFBP1, SRP19, SRP54, SRP9, SRRT, SRSF1, SRSF10, SRSF11, SRSF2, SRSF3, SRSF7, SS18L2, STK11, STRADA, STRAP, STUB1, SUGP1, SUPT16H, SUPT4H1, SUPT5H, SUPT6H, SUPV3L1, SYF2, SYMPK, SYNCRIP, SYS1, SYVN1, TADA2B, TAF10, TAF12, TAF2, TAF5, TAF6, TAF6L, TAMM41, TANGO6, TARDBP, TBC1D14, TBCA, TBCB, TBL3, TCERG1, TCF12, TCP1, TECR, TEDC2, TELO2, TEN1, TFAM, TFAP4, TFB2M, TFRC, THAP11, THAP3, THOC2, THOC3, THOC5, TICRR, TIMELESS, TIMM10, TIMM13, TIMM17A, TIMM22, TIMM23, TIMM44, TINF2, TLK2, TMED10, TMED2, TMEM164, TMEM242, TMEM258, TMEM50B, TMX2, TOMM22, TOMM40, TONSL, TOP1, TOP2A, TOP3A, TOPBP1, TP53RK, TPI1, TPR, TPRKB, TPT1, TRA2B, TRAPPC1, TRAPPC3, TRAPPC4, TRAPPC5, TRIAP1, TRIB1, TRIM28, TRIM37, TRMT112, TRMT61A, TRNT1, TRRAP, TSEN15, TSEN54, TSLIG1, TSLIG3B, TSR2, TTC1, TTC19, TTC27, TTC4, TTF1, TTF2, TTI2, TUBA1B, TUBA1C, TUBB, TUBG1, TUBGCP2, TUBGCP4, TUFM, TUT1, TXN, TXNDC15, TXNL4A, TXNL4B, TYMS, U2AF1, UBA1, UBA3, UBA5, UBA52, UBAP2L, UBE2D3, UBE2G2, UBE2I, UBE2J2, UBE2L3, UBE2M, UBL5, UBTF, UFC1, UFD1, UFSP2, UNC45A, UQCRC1, UQCRC2, UQCRFS1, URB2, URI1, URM1, UROD, USP36, USP39, USP5, UTP11, UTP20, UTP4, UTP6, UXT, VARS1, VARS2, VCP, VEZT, VIRMA, VMA21, VMA22, VPS25, VPS28, VPS29, VPS53, WAPL, WBP11, WDHD1, WDR1, WDR18, WDR3, WDR33, WDR36, WDR43, WDR5, WDR55, WDR70, WDR74, WDR77, WNK1, WTAP, XAB2, XPO4, XRCC3, XRCC6, XRN2, YARS1, YARS2, YEATS4, YJU2, YME1L1, YRDC, YTHDF2, YY1, ZBTB35, ZCCHC9, ZEB2, ZFP36L2, ZNF407, ZNF574, ZNF668, ZNF787, ZNHIT1, ZPR1, ZRSR2, ZWINT
Column: mmc4.xlsx-Dropout_at_FDR20-HL60

Genes (1583): AAMP, AARS1, AARS2, AATF, ABCB7, ABCE1, ABCF1, ABHD3, ABT1, ACAD9, ACIN1, ACLY, ACO2, ACOT7, ACSL4, ACTG1, ACTL6A, ACTR10, ACTR8, ADSL, AFG2B, AFG3L2, AHCY, AHCYL1, AHSA1, AIFM1, AKIRIN2, ALAD, ALG1, ALG13, ALG2, ALYREF, AMD1, ANAPC1, ANAPC10, ANAPC11, ANAPC2, ANGEL2, ANKLE2, AP1B1, AP2M1, AP2S1, APBA2, AQR, ARCN1, ARF1, ARFRP1, ARGLU1, ARHGAP45, ARID1A, ARIH1, ARL2, ARL8A, ARMC7, ARPC4, ATMIN, ATP13A1, ATP1B3, ATP2A2, ATP2C1, ATP5F1A, ATP5F1B, ATP5F1C, ATP5F1D, ATP5IF1, ATP5MF, ATP5MG, ATP5PO, ATP6AP1, ATP6AP2, ATP6V0A2, ATP6V0B, ATP6V0C, ATP6V0D1, ATP6V1A, ATP6V1B2, ATP6V1E1, ATP6V1G1, ATP6V1H, ATP8B2, ATR, ATXN7L3, AURKAIP1, AURKB, BACC1, BAK1, BANF1, BANP, BAP1, BATF3, BAZ1B, BBC3, BCAS2, BCKDHB, BCL2, BCL2L2-PABPN1, BCLAF1, BCS1L, BIRC5, BLTP2, BMS1, BOP1, BPTF, BRCA2, BRD4, BRF1, BRF2, BTAF1, BUB1B, BUB3, BUD23, BUD31, BYSL, C18orf21, C1QBP, C6orf136, CACTIN, CAD, CAPZB, CARM1, CARS1, CBFB, CCAR1, CCDC86, CCNA2, CCND3, CCNK, CCNL1, CCT2, CCT3, CCT4, CCT7, CCT8, CDAN1, CDC123, CDC16, CDC20, CDC23, CDC26, CDC27, CDC37, CDC42, CDC45, CDC50A, CDC5L, CDC6, CDC7, CDC73, CDCA5, CDIN1, CDIPT, CDK1, CDK10, CDK11A, CDK12, CDK2, CDK6, CDK7, CDK9, CDS2, CDT1, CEBPA, CEBPZ, CENATAC, CENPM, CENPN, CEP192, CERS2, CFAP298, CFAP410, CFL1, CHAF1A, CHAF1B, CHCHD1, CHCHD3, CHCHD4, CHEK1, CHERP, CHMP2A, CHMP3, CHMP4B, CHMP6, CHORDC1, CHTOP, CIAO1, CIAO2B, CIRSR, CITED2, CKAP5, CLASRP, CLK2, CLNS1A, CLP1, CLPB, CLSPN, CLTC, CLUH, CMPK1, CMTR1, CNOT1, CNOT11, CNOT3, CNOT4, CNPY2, COA3, COA4, COA5, COA6, COA7, COA8, COG1, COG3, COG4, COG8, COPA, COPB1, COPB2, COPG1, COPS5, COPS6, COPZ1, COQ10B, COQ2, COQ3, COQ4, COX10, COX11, COX14, COX15, COX16, COX17, COX18, COX20, COX4I1, COX5A, COX5B, COX6A1, COX6B1, COX6C, COX7A2, COX7B, COX8A, COXFA4, CPOX, CPSF1, CPSF2, CPSF3, CPSF4, CRCP, CRLS1, CRNKL1, CS, CSE1L, CSNK1A1, CSTF3, CTC1, CTCF, CTDNEP1, CTDP1, CTNNBL1, CTPS1, CTR9, CYB5B, CYB5R1, CYC1, DAD1, DAP3, DARS2, DAZAP1, DAZAP2, DBR1, DCAF15, DCTN2, DCTN3, DCTN4, DCTN5, DDB1, DDOST, DDTL, DDX10, DDX18, DDX20, DDX21, DDX24, DDX27, DDX28, DDX39B, DDX41, DDX47, DDX49, DDX5, DDX51, DDX52, DDX54, DDX55, DDX56, DEXI, DGCR8, DHDDS, DHPS, DHX16, DHX30, DHX33, DHX37, DHX8, DIAPH3, DICER1, DIMT1, DKC1, DLD, DLST, DMAC1, DMAP1, DNAJA2, DNAJA3, DNAJB6, DNAJC11, DNAJC17, DNAJC9, DNLZ, DNM2, DNMT1, DOHH, DOT1L, DPAGT1, DPH1, DPH6, DPP9, DPY30, DR1, DTL, DTYMK, DUT, DYNC1H1, DYNC1I2, DYNLL1, DYNLRB1, E4F1, EAPP, EBNA1BP2, ECD, ECSIT, EEF1E1, EEF1G, EEF2, EEFSEC, EFTUD2, EHMT1, EIF1AD, EIF2B1, EIF2B2, EIF2B4, EIF2S1, EIF2S2, EIF2S3, EIF3A, EIF3B, EIF3C, EIF3CL, EIF3D, EIF3F, EIF3G, EIF3I, EIF3J, EIF3K, EIF3M, EIF4A3, EIF4G1, EIF5, EIF5A, EIF5AL1, EIF5B, EIF6, ELAC2, ELL, ELOB, ELOF1, EMC7, ENO1, EP300, EP400, EPOP, EPRS1, ERAL1, ERCC1, ERCC2, ERCC3, ERH, ESPL1, ESS2, EWSR1, EXOC3, EXOC5, EXOC6, EXOC8, EXOSC2, EXOSC3, EXOSC4, EXOSC6, EXOSC7, EXOSC8, EXOSC9, EXTL3, FAAP100, FAF2, FAHD2B, FAM50A, FANCD2, FANCI, FARS2, FARSA, FARSB, FASTKD4, FASTKD5, FAU, FBL, FBXO7, FBXW11, FDX2, FECH, FEN1, FIS1, FLII, FNTA, FNTB, FOXK1, FPGS, FRAT2, FTSJ3, FUBP1, GABPB1, GADD45GIP1, GAK, GAMT, GAPDH, GAR1, GART, GATB, GATC, GCLC, GEMIN2, GEMIN4, GEMIN5, GEMIN6, GEMIN7, GEMIN8, GET3, GET4, GFER, GFI1, GFPT1, GGPS1, GINS1, GINS2, GINS3, GINS4, GLE1, GLRX3, GLRX5, GMPPB, GMPS, GNB1L, GNL2, GNL3, GOSR1, GOSR2, GPKOW, GPN2, GPN3, GPX4, GRAP, GRPEL1, GRWD1, GSDMD, GSPT1, GTF2A2, GTF2B, GTF2E2, GTF2F1, GTF2H2C, GTF2H3, GTF2H4, GTF2IRD2B, GTF3C1, GTF3C2, GTF3C4, GTF3C5, GTPBP4, GTPBP8, GUK1, H2AC11, H2AC12, H2AC14, H2AC16, H2AC17, H2AC18, H2AC20, H2AC6, H2AZ1, H2BC11, H2BC13, H2BC5, H2BC9, H3-3B, H3C3, H4C12, H4C14, HARS1, HAUS1, HAUS5, HAUS7, HAX1, HCFC1, HDAC3, HEATR1, HELZ, HGS, HIGD2A, HINFP, HIRA, HJURP, HLA-B, HLX, HMBS, HMGCR, HMGXB4, HNRNPD, HNRNPH1, HNRNPK, HNRNPL, HNRNPM, HNRNPU, HOXA11, HSD17B10, HSP90AB1, HSPA5, HSPA8, HSPA9, HSPD1, HSPE1, HTATSF1, HUS1, HUWE1, HYOU1, HYPK, IARS1, IBA57, ICE1, IFITM3, IGBP1, IGF1R, IK, IL3RA, ILF3, IMP3, IMP4, IMPDH2, INCENP, INO80, INTS1, INTS11, INTS2, INTS3, INTS5, INTS8, INTS9, IPO11, IPO13, IREB2, IRF2BP2, IRF8, IRS2, ISCA2, ISCU, ISG20L2, JMJD6, KANSL2, KANSL3, KAT2A, KAT5, KAT6A, KAT7, KAT8, KATNB1, KCMF1, KDM5C, KEAP1, KHSRP, KIF11, KIF23, KIF4A, KIN, KLHDC3, KMT2D, KNTC1, KPNB1, KRR1, LAGE3, LAMTOR2, LARS1, LARS2, LAS1L, LCOR, LDB1, LDLR, LENG1, LETM1, LIAS, LIG1, LIG3, LONP1, LRPPRC, LRR1, LSG1, LSM10, LSM11, LSM12, LSM2, LSM4, LSM5, LSM7, LTO1, LUC7L3, LYL1, LYRM4, LYST, MAD2L1, MAD2L1BP, MAD2L2, MAK16, MAP2K1, MAP2K2, MAPKAPK5, MARCHF5, MARCHF9, MARS2, MASTL, MAT2A, MAU2, MAX, MBNL1, MBTPS1, MCAT, MCL1, MCM2, MCM3, MCM3AP, MCM4, MCM5, MCM6, MCM7, MCMBP, MDM4, MED11, MED12, MED14, MED16, MED17, MED18, MED19, MED20, MED22, MED23, MED24, MED25, MED26, MED27, MED28, MED29, MED30, MED31, MED4, MED6, MED8, MED9, MEF2C, MEF2D, MEN1, MEPCE, METTL14, METTL16, METTL17, METTL3, MFAP1, MFN2, MGAT1, MICOS13, MIMS1, MIOS, MIPEP, MIS18BP1, MLLT1, MLLT6, MMS22L, MNT, MRGBP, MRM2, MRM3, MROH6, MRPL10, MRPL11, MRPL14, MRPL17, MRPL19, MRPL20, MRPL21, MRPL23, MRPL24, MRPL27, MRPL28, MRPL3, MRPL32, MRPL34, MRPL35, MRPL36, MRPL37, MRPL38, MRPL39, MRPL4, MRPL41, MRPL43, MRPL44, MRPL46, MRPL47, MRPL49, MRPL50, MRPL51, MRPL52, MRPL53, MRPL54, MRPL55, MRPL57, MRPL58, MRPL9, MRPS10, MRPS11, MRPS12, MRPS14, MRPS15, MRPS16, MRPS17, MRPS18A, MRPS18B, MRPS2, MRPS21, MRPS22, MRPS23, MRPS24, MRPS25, MRPS26, MRPS28, MRPS30, MRPS31, MRPS33, MRPS34, MRPS5, MRPS6, MRPS7, MRRF, MRTO4, MSL1, MSTO1, MT1E, MTERF3, MTFMT, MTG1, MTG2, MTHFD1, MTIF2, MTO1, MTPAP, MTREX, MTRFR, MUC20, MVD, MVK, MYB, MYBBP1A, MYC, MYH9, MYO1G, NAA10, NAA15, NAA20, NAA50, NAF1, NAIP, NAMPT, NAPA, NARS1, NAT10, NCAPD2, NCAPD3, NCAPG, NCAPG2, NCAPH, NCAPH2, NCBP1, NCBP2, NCF1, NCKAP1L, NDC1, NDC80, NDUFA1, NDUFA10, NDUFA11, NDUFA13, NDUFA2, NDUFA3, NDUFA5, NDUFA6, NDUFA7, NDUFA8, NDUFA9, NDUFAB1, NDUFAF1, NDUFAF3, NDUFAF7, NDUFAF8, NDUFB10, NDUFB11, NDUFB2, NDUFB3, NDUFB4, NDUFB7, NDUFB9, NDUFC2, NDUFS1, NDUFS2, NDUFS3, NDUFS5, NDUFS7, NDUFS8, NDUFV1, NEDD1, NEDD8, NEK8, NELFA, NELFB, NELFCD, NFS1, NGRN, NHP2, NIFK, NIP7, NKAP, NLE1, NME6, NMT1, NOA1, NOB1, NOC2L, NOC4L, NOL10, NOL12, NOL6, NOL7, NOL8, NOL9, NOMO2, NOP16, NOP53, NOP56, NOP58, NOP9, NPLOC4, NPM1, NRBP1, NRROS, NSA2, NSF, NSFL1C, NSL1, NSMCE3, NSUN4, NUCLEOLIN, NUDC, NUDCD3, NUDT16L1, NUDT21, NUFIP1, NUP133, NUP153, NUP155, NUP214, NUP85, NUP88, NUP93, NUS1, NVL, NXF1, OGDH, OGT, OIP5, OPA1, OPA3, ORC6, ORM1, OSBP, OSGEP, OXA1L, PABPC1, PAF1, PAFAH1B1, PAGR1, PAICS, PAK1IP1, PAM16, PAN2, PARP1, PARS2, PCBP1, PCF11, PCID2, PCM1, PCNA, PCYT1A, PDCD2, PDCD7, PDE12, PDE4DIP, PDPK1, PDSS2, PEDS1, PELP1, PES1, PFAS, PFDN2, PFDN6, PFN1, PGAM1, PGD, PGGT1B, PGK1, PGS1, PHAX, PHB1, PHB2, PHF12, PHF23, PHF5A, PHIP, PI4KB, PIAS1, PIEZO1, PIM3, PISD, PKMYT1, PLK1, PLPPR3, PMF1, PMPCA, PMPCB, PNKP, PNN, PNPT1, POLA2, POLD1, POLD2, POLD3, POLE, POLG, POLG2, POLR1A, POLR1B, POLR1C, POLR1E, POLR1F, POLR1G, POLR1H, POLR2A, POLR2B, POLR2C, POLR2D, POLR2E, POLR2F, POLR2G, POLR2H, POLR2I, POLR2L, POLR2M, POLR3A, POLR3B, POLR3C, POLR3E, POLR3K, POLRMT, POM121C, POP1, POP4, POP5, POP7, POT1, PPA2, PPAN, PPAT, PPFIA4, PPIL1, PPIL2, PPIL4, PPM1D, PPOX, PPP1CB, PPP1R10, PPP1R2, PPP1R8, PPP2CA, PPP2R1A, PPP2R3C, PPP4C, PPWD1, PQBP1, PRC1, PRDM1, PRDM10, PRELID1, PRELID3B, PRIM1, PRKAA1, PRMT1, PRMT5, PRORP, PRPF19, PRPF31, PRPF38A, PRPF38B, PRPF4, PRPF6, PRPF8, PRR13, PSIP1, PSMA1, PSMA2, PSMA3, PSMA5, PSMA6, PSMA7, PSMB1, PSMB2, PSMB3, PSMB4, PSMC2, PSMC3, PSMC4, PSMD11, PSMD14, PSMD2, PSMD3, PSMD4, PSMD6, PSMD8, PSMG2, PSMG3, PSMG4, PTBP1, PTCD3, PTPA, PTPMT1, PTPN23, PTPN7, PUF60, PUS1, PWP2, QRSL1, RAB1B, RAB5C, RABGGTA, RABGGTB, RACGAP1, RACK1, RAD21, RAD23A, RAD51, RAD51C, RAD51D, RAD9A, RAE1, RAMAC, RAN, RANBP1, RANBP2, RANBP3, RANGAP1, RARS2, RBBP4, RBBP6, RBBP8, RBM10, RBM12, RBM14, RBM17, RBM19, RBM22, RBM42, RBM48, RBMX, RBSN, RBX1, RCC1, RCC1L, REEP6, RER1, RFC2, RFC3, RFC4, RFC5, RFK, RFWD3, RHEB, RHOA, RHOBTB2, RHOT2, RIMBP3B, RINT1, RIOK1, RIOK2, RNASEH1, RNF168, RNF20, RNF4, RNMT, RNPC3, ROMO1, RPA1, RPA2, RPA3, RPAIN, RPAP1, RPF2, RPL10A, RPL11, RPL13, RPL13A, RPL14, RPL15, RPL18, RPL18A, RPL19, RPL23, RPL23A, RPL26, RPL27, RPL27A, RPL28, RPL3, RPL30, RPL31, RPL35, RPL35A, RPL36, RPL36A, RPL37A, RPL4, RPL5, RPL6, RPL7, RPL7A, RPL8, RPLP0, RPLP1, RPLP2, RPN2, RPP14, RPP21, RPP38, RPS10, RPS11, RPS12, RPS14, RPS15, RPS16, RPS18, RPS19, RPS20, RPS21, RPS23, RPS24, RPS29, RPS3, RPS4X, RPS5, RPS6, RPS6KA1, RPS7, RPS8, RPS9, RPTOR, RPUSD3, RPUSD4, RRM1, RRM2, RRN3, RRP1, RRP12, RRP7A, RRP9, RRS1, RSL1D1, RTCB, RTEL1, RTF1, RTF2, RTN4IP1, RUNX1, RUNX2, RUVBL2, SACM1L, SAE1, SAFB, SAMD4B, SAMM50, SAP18, SARS2, SART1, SART3, SBDS, SBNO1, SCAP, SCO1, SCO2, SCRIB, SDAD1, SDE2, SDHAF2, SDHC, SEC13, SEC61A1, SEH1L, SELENOH, SENP6, SENP7, SEPHS2, SEPSECS, SETD1A, SETD2, SETDB1, SF1, SF3A2, SF3A3, SF3B3, SF3B4, SF3B5, SF3B6, SFPQ, SFSWAP, SGF29, SH3BP5L, SHQ1, SIN3A, SIN3B, SINHCAF, SIRT7, SKIC8, SKP1, SLC19A2, SLC20A1, SLC25A1, SLC25A3, SLC25A38, SLC25A51, SLC25A6, SLC31A1, SLC35B1, SLC38A2, SLC39A7, SLC3A2, SLC4A7, SLC52A2, SLC7A5, SLIRP, SLU7, SMARCA5, SMARCB1, SMARCD1, SMARCD2, SMC1A, SMC4, SMC5, SMC6, SMG5, SMG6, SMNDC1, SMS, SMU1, SNAP23, SNAPC1, SNAPC2, SNAPC3, SNAPC4, SNAPC5, SNF8, SNRNP200, SNRNP25, SNRNP27, SNRNP35, SNRNP40, SNRNP70, SNRPA1, SNRPB, SNRPD1, SNRPD2, SNRPD3, SNRPF, SNU13, SNUPN, SNW1, SON, SPC24, SPCS3, SPDL1, SPI1, SPOUT1, SPRTN, SPTLC2, SRBD1, SRCAP, SRF, SRP14, SRP19, SRP54, SRP9, SRPK1, SRPRA, SRRM2, SRRT, SRSF1, SRSF10, SRSF11, SRSF2, SRSF3, SRSF6, SRSF7, SRSF9, SS18L2, SSBP1, SSRP1, STAG2, STARD7, STK11, STN1, STOML2, SUGP1, SUPT16H, SUPT20H, SUPT4H1, SUPT5H, SUPT6H, SUPV3L1, SURF1, SURF6, SUZ12, SYMPK, SYS1, SYVN1, TACC3, TACO1, TAF1, TAF10, TAF12, TAF1B, TAF1C, TAF2, TAF5, TAF5L, TAF6, TAF6L, TAMM41, TANGO6, TARDBP, TARS2, TBCA, TBCB, TBCD, TBL3, TCAF1, TEFM, TELO2, TEN1, TERF1, TFAM, TFAP4, TFB1M, TFB2M, TFDP1, TFRC, THAP11, THOC3, THOC5, THOC6, THOP1, TICRR, TIMELESS, TIMM10, TIMM13, TIMM22, TIMM23, TIMM29, TIMM44, TIMM50, TIMM9, TIMMDC1, TINF2, TIPIN, TLCD1, TLK2, TMED10, TMEM183A, TMEM63A, TNPO3, TOE1, TOMM22, TOMM6, TONSL, TOP1, TOP2A, TOP3A, TOPBP1, TOX4, TP53RK, TPI1, TPR, TPT1, TPX2, TRA2B, TRAPPC1, TRAPPC3, TRAPPC5, TRAPPC8, TRIAP1, TRIM28, TRIM45, TRIR, TRMT112, TRMT5, TRNAU1AP, TRNT1, TRRAP, TRUB2, TSC1, TSC2, TSEN2, TSG101, TSLIG1, TSR1, TSR2, TTC1, TTC27, TTC4, TTI1, TTI2, TTLL12, TUBA1B, TUBA1C, TUBB, TUBG1, TUBGCP2, TUBGCP4, TUBGCP6, TUFM, TUT1, TXNL4A, TXNL4B, TYMS, U2AF2, U2SURP, UBA1, UBA52, UBAP1, UBAP2L, UBB, UBE2D3, UBE2G2, UBE2I, UBE2J2, UBE2M, UBE2S, UBE2V1, UBL5, UBR4, UBTF, UFD1, UMPS, UPF1, UQCC1, UQCRB, UQCRC1, UQCRC2, UQCRFS1, UROD, USB1, USP10, USP32, USP36, USP37, USP39, USP5, USP7, UTP11, UTP18, UTP20, UTP25, UTP4, UTP6, UXT, VARS2, VASP, VCP, VEGFA, VEZF1, VHL, VMA21, VMA22, VPS18, VPS25, VPS28, VPS53, VPS72, WAPL, WARS1, WARS2, WBP1, WDHD1, WDR1, WDR18, WDR24, WDR3, WDR33, WDR43, WDR5, WDR55, WDR59, WDR7, WDR70, WDR74, WDR75, WDR77, WDR82, WEE1, WNK1, XAB2, XPO1, XPOT, XRCC2, XRCC3, XRCC5, XRCC6, YARS1, YARS2, YBX1, YIPF3, YJU2, YKT6, YME1L1, YRDC, YTHDC1, YTHDF2, YWHAZ, YY1, ZBTB11, ZBTB35, ZBTB7A, ZC3H18, ZC3H3, ZC3H4, ZC3HAV1, ZEB2, ZFP36L2, ZFR, ZMYND8, ZNF217, ZNF281, ZNF335, ZNF407, ZNF417, ZNF574, ZNF692, ZNF706, ZNF830, ZNG1A, ZNHIT1, ZNHIT2, ZPR1, ZRSR2
Column: mmc4.xlsx-Dropout_at_FDR20-OCIAML2

Paper: PMC5081405 (part 4 of 6)
